Gene lists read by software from the paper's tables and supplementary files (Rummagene). Names were converted to human gene symbols, whatever the organism studied; row order is not kept.

Genes (856): AAK1 AARS2 ABCA1 ABCB8 ABCC10 ABCG4 ABHD8 ACBD4 ACCS ACER2 ACLY ACSM4 ACTL9 ADA ADAM15 ADAM17 ADAMTS13 ADAMTS4 ADD3 ADGRD1 ADGRE2 ADGRF3 ADGRG3 ADM ADNP ADORA2B ADRB2 AGPAT3 AHR AHRR AIG1 AIM2 ALDH3B1 ALG14 ALG8 ALOX5 AMT ANKAR ANKRD12 ANKRD18B ANKRD22 ANKRD40 ANXA6 APMAP ARAP1 ARF5 ARFGAP2 ARFIP1 ARGFX ARHGAP11A ARHGAP11B ARHGDIA ARHGEF39 ARHGEF6 ARID2 ARIH2 ARL2 ASF1A ASIC3 ASNS ASNSD1 ASPH ASS1 ASXL2 ATF7IP2 ATG5 ATP6V1H ATRIP ATXN7L1 AVEN AZU1 B3GNT7 B4GALT3 BAG4 BATF BCAT1 BCL2L13 BCORL1 BDH1 BICDL2 BLOC1S4 BMP8A BORCS8 BORCS8-MEF2B BRCA2 BRF1 BRI3 BRS3 BRWD1 BST1 BTF3 CABLES1 CABLES2 CACNA2D1 CACNA2D4 CALCOCO2 CALML3 CAMKK1 CAMKV CAMLG CAPRIN1 CAPZA3 CASC3 CASP8 CBL CBLL1 CCAR1 CCDC107 CCDC121 CCDC160 CCDC51 CCDC86 CCDC97 CCL5 CCM2 CCNJL CCNY CD248 CD38 CD4 CD93 CDC25C CDC42EP2 CDC42EP4 CDCA4 CDCA8 CDH22 CDH24 CDX1 CEBPB CELF2 CEMIP CEP120 CEP152 CEP43 CERS2 CFL1 CFP CGREF1 CHERP CHI3L1 CHKA CLASRP CLCN7 CLDN22 CLDN24 CLEC4D CLSTN3 CMKLR1 CMTM8 CNBD2 CNGB1 CNOT8 COA6 COMMD3 COMMD3-BMI1 CORO1C COX5B CPAP CPLX3 CREB3L2 CRLS1 CSAD CSDC2 CSF3R CSRNP1 CTSH CUEDC2 CWF19L2 CYCS CYFIP2 CYP19A1 CYP2D6 CYP4V2 CYTH1 DCAF16 DCHS1 DCHS2 DCPS DCXR DDA1 DDX1 DDX11 DDX21 DDX54 DEK DENND10 DEPTOR DGAT2L6 DGKD DHRS2 DNAJA2 DNAJC18 DNAJC4 DNAJC7 DNM1L DOC2A DOP1B DRAM1 DRC12 DRC7 DUSP10 DUSP2 DUSP5 DUT DYDC2 DYNLT1 DYRK1A E2F4 EDN1 EDN2 EEF2KMT EEPD1 EFNA4 EGLN2 EHD2 ELK1 ELMO3 ELOA EMILIN2 EML2 EPB41L1 EQTN ERICH6 ESCO1 ETS1 ETV6 EXOC3L1 EXOC6 EXTL1 EXTL3 F13A1 FAM111A FAM131B FAM184A FAM228A FAM53B FAM89A FANCB FBXL20 FBXO2 FBXO32 FBXO42 FBXO44 FBXO6 FCGBP FCN3 FDX1 FEM1A FFAR4 FGD2 FIZ1 FKBP1B FKBP2 FKBP5 FLCN FLT1 FLVCR1 FLVCR2 FPR3 FSCN3 FUT8 FXN FXYD4 FZD2 GADD45A GALC GALNT7 GALR2 GAPT GAS7 GATAD2A GBE1 GBX1 GCC1 GET1 GFOD1 GGA2 GJB2 GLB1L GLDN GLRX3 GLT8D1 GMFB GNG2 GNG4 GNL3 GOLT1B GPN1 GPR17 GPR65 GRB2 GRIN2D GSG1 GSTZ1 GTF2A2 GTF2E1 H2BC9 H3-3B H3C7 H3C8 HABP4 HAT1 HECW1 HEMK2 HEY1 HIPK2 HIRIP3 HMGN5 HNRNPD HNRNPF HOXC5 HOXC6 HPS6 HRH3 HRK HSPA1B HTATSF1 HTRA3 HYCC2 IAPP ICE2 IFIT1 IFNK IFRD1 IGFBP2 IGFBP5 IGFBP6 IL10RA IL2RB ILF3 INF2 INHBA INKA2 INO80B INO80E INPP5D IPO7 IPO9 IQGAP2 IQSEC1 IRAK1 IRF2 ITGB5 ITM2A IVD JCHAIN JMJD1C JUP KANK1 KBTBD12 KCTD19 KCTD6 KDELR1 KDM2B KDM6B KHDC4 KIAA0232 KLHL12 KRAS KREMEN2 KRT80 LAGE3 LAP3 LCE3A LCE3B LCN2 LCORL LIG3 LILRA6 LILRB5 LIMA1 LIMS2 LIN28B LINGO2 LIPA LIPG LITAF LMAN1L LMO7 LPO LRFN4 LRP10 LRRC36 LRRC45 LRRC75A LRRK2 LRTM2 LRTOMT LSM1 LSM14B LUC7L3 LYG1 LYPLA1 MAML1 MAMSTR MAP1B MAP3K12 MAP3K3 MAP3K6 MARCHF2 MARCHF3 MARS2 MBIP ME3 MED13L MED14 MGAT3 MICAL2 MKI67 MKRN2 MLNR MOB2 MOB3B MOSPD2 MPHOSPH6 MPO MRPL18 MRPL23 MRPL34 MRPL36 MRPS24 MS4A3 MSC MSN MSRB3 MTPAP MTPN MTTP MUS81 MVD MXI1 MYB MYBPC2 MYO1B MYOZ3 N4BP2L2 NAA25 NAGA NCAM1 NCAPG NCAPG2 NCOA5 NCOA7 NDUFB3 NDUFB9 NDUFS2 NDUFS6 NDUFS8 NEIL2 NEK3 NFE2 NHERF4 NHLRC4 NIBAN3 NICN1 NIPSNAP3B NKD2 NKIRAS2 NMD3 NOX5 NOXRED1 NPTN NR1D1 NRAS NT5C NTSR2 NUDT22 NUMA1 NUTM2F NXF1 NXNL1 NXNL2 NYAP2 OAF ODAD4 OR2C1 OR4K14 OR52W1 OR6X1 OR7A10 OR7A5 ORC2 OSR2 OST4 OTOG OVGP1 OVOL3 P4HB PACS2 PACSIN2 PACSIN3 PAK1IP1 PAQR3 PAQR4 PAXBP1 PBRM1 PCGF2 PCLAF PCM1 PDE4A PDGFRB PDIA6 PDLIM2 PDP1 PDP2 PDS5A PDS5B PDZD7 PDZD9 PGBD5 PGLS PHACTR3 PHETA2 PHIP PIGQ PIGY PIK3CD PIK3R1 PIK3R4 PILRA PITPNC1 PKD1L2 PKMYT1 PKN2 PKN3 PKNOX2 PLA2G2C PLA2G4B PLBD1 PLCB3 PLCD3 PLCL1 PLCZ1 PLD1 PLPPR3 PLXNB1 PNLDC1 POLR2I POLR3H POMT2 POU2F2 PPA1 PPARG PPFIBP2 PPP1R14B PPP1R21 PPP1R3G PPP2R2D PPP3R2 PRCP PRELID3A PRICKLE1 PRIM2 PRKCB PRMT8 PROC PRR15 PRRG4 PRSS53 PRTN3 PRXL2B PSMB11 PSMB3 PSMD12 PTBP1 PTER PTGDR2 PTGR3 PTK2 PTPN14 PTPN2 PTPN7 PTPRF PTPRO PYURF QSOX1 RAB1A RAB27B RABGEF1 RABGGTA RABL3 RAC3 RACK1 RALGAPA2 RALGDS RALY RANBP1 RANGRF RASSF3 RASSF4 RASSF5 RAVER2 RBM22 RBM38 RBM7 RBP5 RCE1 RCOR1 RECQL REM2 REV3L REXO4 RFC4 RFT1 RFX3 RFX5 RFX8 RFXANK RGS2 RGS20 RHBDD1 RHEB RIC1 RIMS4 RIOX2 RIPK2 RLN2 RNASE11 RNASE12 RNASE9 RND2 RNF139 RNF157 RNF175 RNF2 RNF216 RNGTT ROCK1 ROGDI RPL13 RPP14 RPRD1B RPS10 RPS10-NUDT3 RPS16 RPS21 RPSA RSBN1L RTN4 RUFY1 RUMY4 RXFP4 S100A8 SAC3D1 SACK1G SAP18 SAP30 SAXO1 SBF2 SC5D SCARB1 SCGB1D2 SCGB3A1 SCMH1 SCN2B SCNN1A SDC1 SDS SDSL SELPLG SEMA4D SEMA5B SENP2 SEPTIN12 SERPINA1 SET SETD7 SFXN3 SH2D6 SH3BGRL SH3BP2 SH3KBP1 SH3PXD2A SHISA3 SHISA8 SIGLEC10 SIGLECL1 SIRPA SIT1 SLC10A3 SLC14A2 SLC17A2 SLC20A1 SLC25A25 SLC25A30 SLC25A35 SLC35C1 SLC35D3 SLC45A3 SLK SMAD3 SMDT1 SMIM12 SMIM13 SMIM22 SNRPD1 SNTB1 SNX15 SNX19 SOAT2 SOWAHD SOX12 SP100 SP110 SP140 SPACA6 SPCS1 SPESP1 SPIB SPOCD1 SPON2 SPRY4 SRP68 SRSF5 SSBP2 SSBP4 SSTR2 SSX3 STING1 STK16 STK3 STPG2 STRA8 STX11 STX16 SULT1C2 SUMO1 SUPT5H SUSD1 SYN1 SYNPO2 SYT6 SYTL3 SZRD1 TAF5L TAPT1 TATDN1 TBC1D14 TBCB TBK1 TBPL2 TBX15 TBXAS1 TCP1 TCP11L2 TECTA TENT5A TET3 TEX2 TEX28 TFCP2 TFDP1 TGIF1 TGM1 THAP12 THOC1 TIGD2 TIGD4 TKTL1 TLE3 TLR4 TM4SF20 TMA7 TMBIM6 TMED2 TMEM11 TMEM120A TMEM121B TMEM185A TMEM221 TMEM223 TMEM74B TMSB10 TNFSF14 TNFSF4 TNS2 TPD52 TPRKB TPTE2 TRAPPC9 TREM1 TRIB2 TRIM36 TRIM52 TRIM7 TRIP4 TRMT10A TRMT2A TRPT1 TSHZ1 TSPOAP1 TTC8 TTI1 TTL TTLL11 TTLL6 TUBA3D TUBA4A TUBA4B UBE2D3 UBE2E1 UBE2F UBL4A UBXN10 UBXN7 ULK1 UNC119B UNCX UNK URB2 USB1 USH1C USP6NL UTS2 UXT VANGL1 VAT1 VEGFB VIP VPS26A VPS45 WBP4 WSB1 XAF1 XCR1 XKR5 XRCC5 XXYLT1 YWHAZ ZACN ZAR1L ZBED11 ZBTB38 ZDBF2 ZDHHC20 ZDHHC22 ZFP36L2 ZMIZ1 ZMIZ2 ZNF124 ZNF202 ZNF263 ZNF319 ZNF385C ZNF438 ZNF524 ZNF579 ZNF646 ZNF668 ZNF750 ZNF774 ZNRF4 ZSCAN25 ZSCAN9 ZYX
Column: pcbi.1004888.s011.csv--NB4-specific

Genes (1275): AAGAB ABCA2 ABCC10 ABCG1 ABHD17C ABI2 ABR ABTB3 ACADM ACAT1 ACP2 ACP6 ACTR1A ACTR1B ACTR8 ACVR1 ACY3 ADA2 ADAMDEC1 ADAP2 ADCK2 ADCY3 ADCY7 ADCY9 ADGRA2 ADGRA3 ADGRE1 ADGRG1 ADGRG3 ADGRL1 ADPRH ADRB1 ADRM1 AFF2 AGTPBP1 AIF1L AIP AK2 AK5 AKAP12 AKAP7 AKR1B1 AKR1C3 AKT2 ALCAM ALDH2 ALS2 AMD1 AMMECR1L ANGPT1 ANKRD13C ANKRD37 ANKRD6 ANO8 ANP32B ANXA2 ANXA5 ANXA7 AP2S1 APOC2 APOL3 APOOL APP AQP3 ARAP2 ARG2 ARHGAP10 ARHGAP15 ARHGAP4 ARHGAP45 ARHGEF17 ARHGEF2 ARL6IP1 ARPC5L ARRDC2 ASB8 ASNS ASPSCR1 ASRGL1 ATAD1 ATG3 ATN1 ATOX1 ATP10A ATP13A3 ATP1B1 ATP1B3 ATP2A3 ATP2C1 ATP5F1E ATP6V0B ATP6V0E2 ATP7B ATP8A1 ATP8B2 ATPAF2 B2M BAALC BACE2 BATF BBS1 BCAP29 BCAT1 BCL11A BCL2A1 BCL6 BCL7A BCR BECN1 BEX2 BEX3 BEX4 BIK BIVM BLOC1S4 BLVRA BLVRB BMP2 BPNT2 BST2 BTBD10 BTBD6 CA4 CACHD1 CACNA2D3 CACNA2D4 CALCOCO2 CALHM2 CALM1 CALML4 CAMK1D CAMK2G CAMKK2 CAMLG CANT1 CAPG CARD16 CASP2 CASP3 CASP6 CAT CAVIN2 CBX2 CBX6 CCDC112 CCDC137 CCDC191 CCDC28A CCL23 CCND3 CCNF CCNG1 CCR2 CCRL2 CD109 CD164 CD180 CD200 CD302 CD320 CD34 CD36 CD37 CD4 CD44 CD48 CD52 CD53 CD59 CD74 CD96 CDC23 CDCA7 CDCA7L CDK5RAP3 CDKN1A CDKN2D CEACAM21 CEBPA CEBPD CELSR2 CEP70 CEP78 CEP83 CERK CERS4 CFAP36 CFD CHCHD10 CHCHD7 CHD3 CHD7 CHKA CHMP7 CHPF2 CHST10 CHST11 CHST12 CHST15 CIAO3 CIPC CKLF CLCN5 CLDN12 CLEC11A CLEC2B CLEC4A CLEC4G CLGN CLIC4 CLINT1 CLIP2 CLU CMTM3 CMTM4 CMTM7 CNFN CNIH1 CNIH4 CNOT8 COBLL1 COL9A2 COLGALT1 COMMD7 COMMD8 COMMD9 COMT COMTD1 COPS6 CORO1C COX6C CPD CPM CPNE3 CPNE8 CPVL CRACD CRBN CREB3L2 CRELD1 CRIM1 CRISP2 CRTAP CRY1 CRYL1 CSK CSNK1A1 CSNK1G3 CSRP1 CST7 CTDSPL CTNNA1 CTNND1 CTSA CTSD CTSF CTSS CTSW CTSZ CXCL2 CXCL3 CXXC5 CYB561 CYB5A CYB5D1 CYB5R1 CYB5R2 CYBB CYFIP2 CYTH4 CYTL1 CYYR1 DACH1 DACT1 DAG1 DAPK1 DBN1 DBP DCHS1 DCTN2 DCTN4 DDAH1 DDAH2 DDIT4L DDT DDX51 DEAF1 DENND11 DENND1A DENND2D DENND6B DERA DESI1 DHCR7 DHPS DHRS1 DHRS3 DHTKD1 DLC1 DLEC1 DMAC2L DMXL2 DNAAF4 DNAJB12 DNAJC10 DNAJC30 DNASE1L1 DNMT1 DNTT DOCK1 DOCK10 DPH6 DPYSL2 DSC2 DSE DSTN DTWD1 DUSP6 DYM DYNLT1 DYNLT3 EAF2 ECHDC2 ECM1 EEIG2 EFEMP2 EFHC2 EGFL7 EGLN1 EHD2 EIF2A EIF2S1 EIF4A3 EIF4E2 ELL2 ELMO1 EMID1 EML4 EMP1 ENG ENOX2 ENY2 EPB41L2 EPS8 ERG ERGIC1 ERP27 ETFRF1 ETV5 ETV6 EVA1B EVI2B EVI5 EXOC4 EXOSC9 EZR F11R FADS3 FAF2 FAH FAM107B FAM117A FAM13B FAM171A1 FAM8A1 FBLN5 FBP1 FBXL5 FBXL6 FCGRT FEZ1 FGD6 FGFR1 FGL2 FHL1 FKBP15 FLNB FLOT1 FLT3 FNBP1 FNDC3B FNIP2 FOXC1 FRMD4B FSCN1 FTO FUCA1 FUT4 FUT7 FYB1 FYRD1 FZD2 GAB2 GABRE GADD45A GALC GALM GALNT1 GALNT12 GALNT3 GAR1 GAS2L1 GATA2 GATAD1 GATM GBP4 GCHFR GDF11 GDPD5 GFI1 GFOD1 GGA2 GGT5 GIMAP1 GIMAP2 GIMAP4 GLA GLCCI1 GLG1 GLIPR1 GLRX2 GLUD2 GMDS GNA11 GNA12 GNA15 GNAI1 GNB2 GNB5 GNG7 GNPDA1 GNPTG GOLM1 GPBP1L1 GPR108 GPR35 GPR65 GPS2 GPT2 GRAMD4 GRB10 GRHPR GRK6 GRN GRPEL1 GSE1 GSTA4 GSTK1 GTF3C4 GTSF1 GUCY1A1 GUSB GYPC H2AJ H2AZ1 H2BC12 H2BC21 HACD4 HAL HAUS4 HBB HCCS HDAC10 HDAC4 HDHD5 HEATR6 HEBP1 HEXB HGF HGSNAT HHEX HINT1 HLA-DOA HLA-DPA1 HLA-DPB1 HLA-DRA HLA-E HMGB2 HMGN5 HOMER2 HOMER3 HOOK3 HOPX HOXA1 HOXA4 HOXA5 HOXA6 HOXA7 HOXA9 HOXB2 HOXB3 HOXB4 HOXB5 HOXB6 HOXB7 HOXB9 HPGDS HSDL2 HSH2D HSPA1A HSPG2 HTATIP2 HTR1F HTRA4 ID2 IDE IDS IFI16 IFITM1 IFNGR2 IFRD2 IGFBP6 IGFBP7 IGSF6 IKBKE IKZF4 IL12RB1 IL15RA IL18BP IL1RAP IMP4 INO80C INPP4A INPP5D INSR IP6K2 IPO4 IQCE IQCK IRAG2 IRX3 ISG20 ISOC1 ISYNA1 ITGA2B ITGA5 ITGAE ITGAL ITGB2 ITM2A ITM2B ITM2C ITPR2 ITPRIPL2 IVNS1ABP JADE1 JAG1 JAML JAZF1 JPT1 JUP KATNIP KBTBD11 KCNE5 KCNK17 KCNK5 KCNK6 KCNMB1 KCTD12 KCTD18 KCTD3 KCTD5 KCTD6 KDM1B KDM5B KIAA0040 KIAA1549 KIF16B KIF17 KIF2C KIT KLF11 KLF6 KLF9 KLHDC2 KLHL6 KLRG1 KPNA4 L3MBTL3 LAMA5 LANCL2 LAPTM4B LAT LAT2 LATS2 LBH LCMT1 LCT LDAF1 LETMD1 LGALS2 LGALS3BP LHFPL2 LILRA2 LILRB2 LILRB4 LIMD1 LIN7A LIPT1 LMNA LMO4 LNPK LOXL1 LOXL4 LPAR6 LPIN1 LRFN4 LRP5 LRP6 LRPAP1 LRRC28 LRRC70 LSM4 LSP1 LST1 LTB4R LTBP3 LTC4S LY86 LYPLA1 LYRM1 LYST LZTS2 MACROD1 MACROH2A1 MACROH2A2 MAD2L2 MAMDC2 MAN1A1 MAN1C1 MAN2B2 MANBA MAP1A MAP2K1 MAP4K4 MAP7 MAPK13 MAPKAP1 MAPRE2 MAST4 MATK MAX MBD4 MBOAT7 MCM5 MCRIP2 MED28 MED8 MEF2C MEGF6 MEST METTL21A MEX3B MFAP4 MFNG MFSD11 MGAT1 MGLL MGMT MGST3 MICAL1 MID1IP1 MIIP MLF2 MLLT11 MLX MMADHC MMP2 MMP28 MN1 MNT MPDU1 MPEG1 MPL MPP7 MPV17L2 MPZL1 MREG MRM3 MROH1 MRPL14 MRPL15 MRPL16 MRPL22 MRPL33 MS4A6A MS4A7 MSI2 MSRB2 MTARC1 MTCH1 MTDH MTHFD2 MTMR14 MTX2 MXD1 MXD3 MYB MYC MYEF2 MYO5C MYOF NAALADL1 NAB1 NABP1 NAGA NAGK NAT14 NAV1 NAV2 NCK1 NCOA3 NCOA7 NDRG1 NDUFA12 NDUFA6 NDUFAF4 NDUFB2 NDUFB5 NDUFC2 NDUFS4 NECAB3 NEDD4 NEK3 NET1 NF1 NFE2L1 NFKBIB NIBAN1 NIFK NIPA1 NKG7 NKIRAS2 NKRF NKX2-3 NMT2 NOD2 NOTCH4 NPC1 NPC2 NPDC1 NPEPPS NPHP4 NPM2 NPM3 NPR3 NR1D1 NRBF2 NRIP1 NRROS NSMCE2 NSMCE3 NSUN3 NSUN4 NT5C3A NTNG2 NUDT13 NUDT15 NUDT16 NUDT16L1 NUP88 OBSL1 OCIAD2 OPN3 ORAI1 ORC4 OSBPL3 OSBPL5 OSBPL6 OSBPL9 OSCAR P2RX1 P2RX4 P2RX5 P4HB PAIP2 PALD1 PAM PANK2 PANX2 PARP16 PARVG PATZ1 PAWR PBX3 PBXIP1 PCCA PCGF1 PCSK5 PDCD2 PDCD4 PDCD5 PDE3B PDGFC PDIA4 PDIA6 PDIK1L PDLIM5 PDXK PDZD8 PEF1 PFDN4 PGPEP1 PGRMC1 PGRMC2 PHACTR3 PHB1 PHETA2 PHF10 PHF19 PHYH PIK3CB PIK3R6 PITPNC1 PIWIL4 PKIA PKIG PKN3 PLA2G15 PLA2G7 PLAAT3 PLCB1 PLCB4 PLCG1 PLD4 PLOD3 PLP2 PLSCR3 PLXNB1 PLXNC1 PMP22 POGLUT2 POLDIP2 POLE4 POLR1C POLR1D POLR2E POU4F1 PPA1 PPCDC PPFIBP1 PPIB PPM1F PPP1R26 PPT1 PRCP PRDX1 PRDX4 PREB PRICKLE1 PRICKLE4 PRKAR2B PRKCQ PRKCZ PRKD3 PROCR PROM1 PRPF4 PRR14 PRUNE1 PSMB8 PSMD2 PSRC1 PTEN PTGDS PTGES PTGR3 PTGS1 PTK2 PTPN7 PTPRCAP PTPRE PTPRM PUSL1 PWP2 PWWP2B PXK QPRT QSOX1 RAB11A RAB11FIP5 RAB12 RAB32 RAB33A RAB34 RAB37 RAB4A RAB8A RAB9A RABAC1 RABEPK RAC1 RASGRP3 RASL10A RASSF1 RASSF4 RB1 RBKS RBL1 RBM4 RBPMS RCN2 RDH10 RDH14 REEP5 REPIN1 RETREG1 RETREG2 REXO2 RFX5 RGS10 RGS14 RGS18 RGS19 RGS3 RHOC RHOG RHOH RIN2 RING1 RIPOR1 RMDN2 RNASEH2C RNF114 RNF115 RNF125 RNF130 RNF145 RNH1 RNPEP ROBO1 ROBO4 RORA RPL10L RPL39L RPS6KA2 RPUSD3 RRAGD RRAS RSAD1 RTKN RTL8A RTL8C RTN1 RTN4 RUNX1 RUNX1T1 RUNX3 RYK S100A8 S100A9 S100B S100Z S1PR3 SACS SAMD13 SAP18 SAP30 SASH3 SBF2 SC5D SCARF1 SCML2 SCN9A SCPEP1 SDAD1 SDF2L1 SDF4 SDK1 SDSL SEC11A SEC11C SEC16B SEC23A SEC61G SEL1L SELPLG SEMA4C SEPTIN11 SEPTIN6 SERP1 SERPINA1 SERPINB1 SERPINB6 SERPINE2 SERPINF1 SERPING1 SESTD1 SETD7 SETMAR SGF29 SGK1 SH3BP2 SH3BP4 SH3KBP1 SH3RF3 SH3TC1 SIAE SIDT1 SIDT2 SIPA1L2 SKAP2 SLA2 SLAIN1 SLC12A6 SLC15A2 SLC15A3 SLC17A9 SLC18A2 SLC1A4 SLC22A15 SLC22A16 SLC24A3 SLC25A19 SLC25A33 SLC25A38 SLC25A4 SLC27A2 SLC27A3 SLC2A9 SLC31A1 SLC35D2 SLC35G2 SLC38A1 SLC39A11 SLC39A3 SLC40A1 SLC44A1 SLC49A4 SLC50A1 SLC52A2 SLC60A2 SLC8A1 SLC9A7 SLCO3A1 SLCO4A1 SMARCD3 SMC4 SMPD2 SMYD3 SNF8 SNX10 SOCS2 SOCS5 SORL1 SOX7 SPARC SPECC1L SPIN4 SPINK2 SPINT2 SPNS2 SPNS3 SPRY1 SRBD1 SRF SRGAP2 SRGN SRSF3 SRSF8 SS18 SSBP2 ST3GAL6 STAB1 STAM STARD9 STAT5A STAT5B STK24 STK32B STMN1 STOM STOX2 STS STX10 STX5 STXBP5 SUCLG2 SUMF1 SUN1 SUSD3 SWAP70 SYNGR1 SYT17 SYTL1 TAF4B TAF5 TAF7 TAGLN2 TALDO1 TANC1 TBC1D1 TBC1D12 TBC1D4 TBC1D9B TBXA2R TCEAL3 TCEAL4 TCEAL8 TCEAL9 TCFL5 TCTN1 TDP1 TERF1 TESC TESK1 TESPA1 TEX9 TFDP2 TFPI TGFB1I1 TGIF2 TGM5 TIAL1 TIFA TIMCC TIMP3 TJP2 TM2D3 TM4SF1 TM7SF3 TMC6 TMED7 TMEM123 TMEM14A TMEM167A TMEM220 TMEM38B TMEM43 TMEM44 TMEM53 TMEM64 TMEM87A TMEM9 TMIGD2 TMSB10 TMSB15B TMT1A TMTC2 TMTC4 TMX4 TNFAIP8 TNFRSF1B TNFRSF4 TNPO3 TNS3 TOMM40L TOP1MT TOR3A TP53I3 TP53INP1 TP53RK TPD52 TPK1 TPM4 TPP1 TPPP3 TRAF5 TREM1 TRH TRIB2 TRIB3 TRIM24 TRIM35 TRIM46 TRIM56 TRIP6 TRMT5 TRPM2 TRPS1 TSC2 TSC22D1 TSEN34 TSPAN13 TSPAN14 TSPAN32 TSPAN4 TSPAN7 TSPOAP1 TSPYL5 TSTD1 TTC39C TTC7B TTC8 TTLL4 TWSG1 TXLNA TXN TXNDC12 UBASH3B UBB UBE2A UBE2B UBE2D2 UBE2R2 UBE4B UBLCP1 UBQLN2 UBR4 UCP2 UGGT2 ULK2 UNC119B UNC13B UNC5CL UPF2 UQCRB USP11 USP20 USP40 USP46 VANGL1 VANGL2 VAV1 VAV3 VCAN VCL VPS28 VPS33B VPS50 WASF1 WDFY1 WDFY3 WDR13 WDR35 WIPI1 WRAP73 WT1 WWOX XPA YBX3 YIPF3 YKT6 ZBTB24 ZBTB4 ZBTB47 ZC3H12C ZCCHC24 ZDHHC3 ZEB1 ZFHX3 ZFP1 ZFPL1 ZMYND11 ZNF107 ZNF18 ZNF185 ZNF20 ZNF217 ZNF219 ZNF222 ZNF226 ZNF277 ZNF3 ZNF300 ZNF318 ZNF329 ZNF35 ZNF418 ZNF467 ZNF503 ZNF521 ZNF555 ZNF57 ZNF586 ZNF684 ZNF711 ZNF768 ZNF785 ZNF792 ZNF804A ZNF823 ZNHIT3 ZNRF1 ZSCAN18
Column: pcbi.1004888.s009.csv--AML
Caption: p-values are less than 0.05. We consider these genes to be significantly perturbed genes (**S2 Table**)  Lists of genes with significant DISCERN scores: 1,351 genes (AML), 2,137 genes (BRC), and 3,836 (LUAD) genes whose FDR corrected significance p-values are less than 0.05.(CSV)  Click here for additional data file

Genes (2082): AARS1 AASDHPPT ABCA3 ABCB1 ABCD1 ABCF1 ABHD14A ABHD17C ABHD4 ABHD5 ABLIM1 ABTB2 ACAA2 ACAD9 ACAT1 ACD ACOT4 ACOT6 ACTA2 ACTB ACTR1A ADAM17 ADAMTSL2 ADAMTSL5 ADAR ADAT2 ADCY5 ADCY6 ADCY9 ADH5 ADIPOR2 ADM ADPGK ADRM1 ADSL AFF3 AGBL2 AGGF1 AGPAT2 AHCYL1 AHNAK AIFM1 AIG1 AIP AKAP8 AKR1A1 AKR7A2 AKT1 AKT1S1 ALCAM ALDH1A3 ALDH4A1 ALG11 ALG12 ALG2 ALG5 ALG6 ALG8 ALG9 ALKBH2 ALMS1 ALPK2 AMD1 ANGEL2 ANGPTL2 ANKRD13B ANKRD37 ANKRD39 ANKRD40 ANKRD42 ANKRD46 ANKS1A ANP32B ANP32E ANXA1 ANXA9 AP1M1 AP1M2 AP1S3 AP2A2 AP3B1 AP4M1 APEH APEX2 APIP APLN APOBEC3C APOBEC3G APOD APOE APOOL APRT AQP11 AQP8 ARF1 ARHGAP1 ARHGAP21 ARHGEF15 ARHGEF6 ARID4B ARIH2 ARL3 ARL4C ARL6IP5 ARMC5 ARMC6 ARPC5 ARPC5L ARRB1 ARRDC1 ARSJ ARSL ARV1 ASB1 ASCC2 ASCL1 ASH2L ASNS ATAD2 ATF5 ATF6 ATG2B ATP1A1 ATP1A3 ATP23 ATP5MC3 ATP5MF ATP5PB ATP5PD ATP5PO ATP6AP1 ATP6V0A1 ATP6V0B ATP6V1E2 ATP6V1F ATP6V1G1 ATP8B1 ATRIP ATXN2 AURKAIP1 AUTS2 AZI2 B2M B3GNT5 B4GALNT4 B4GALT3 BACE2 BAG5 BBS1 BCAP31 BCAR3 BCAS4 BCAT2 BCKDHB BCKDK BCL2 BCL2L13 BCL2L2 BCL7C BCL9 BECN1 BEX3 BGN BIN3 BIRC6 BLOC1S1 BLVRB BOK BOP1 BPNT2 BRAF BRD8 BRF2 BRI3 BSN BTBD6 BTD BTF3 BTF3L4 BTG2 BUD31 C8G CA11 CABLES2 CACNA2D4 CAD CALCOCO1 CALCOCO2 CALM3 CALU CAMK2N1 CAMLG CAND1 CANX CAP2 CAPN7 CARD10 CARD11 CARD9 CARS2 CASC3 CASKIN2 CASP9 CATSPER3 CBLC CBR3 CBX6 CCDC106 CCDC107 CCDC12 CCDC124 CCDC134 CCDC17 CCDC191 CCDC24 CCDC47 CCDC51 CCDC66 CCDC69 CCDC71 CCDC82 CCDC97 CCKBR CCL19 CCL20 CCN2 CCN4 CCNA2 CCND2 CCNO CCNT1 CCT2 CD164 CD2 CD2AP CD2BP2 CD3D CD3E CD3G CD4 CD44 CD48 CD5 CD58 CD59 CD63 CD7 CD74 CD9 CDADC1 CDC123 CDC16 CDC20 CDC23 CDC25B CDC42BPB CDC42EP2 CDC50B CDCA3 CDCP1 CDH11 CDH3 CDK4 CDK5RAP3 CDS2 CDV3 CEACAM1 CEACAM20 CEBPB CEBPE CEBPG CENPL CEP76 CFAP263 CFDP1 CFHR3 CFL1 CHAC2 CHAF1A CHAF1B CHCHD3 CHCHD4 CHD8 CHEK2 CHERP CHMP7 CHODL CHPF CHRD CHRM3 CHRNA6 CHST10 CHST2 CHST3 CIAO2A CIAO2B CIAO3 CIAPIN1 CIB1 CINP CIRBP CKS1B CLASP1 CLCN2 CLDN23 CLDN7 CLEC5A CLMN CLN6 CLNS1A CLOCK CLP1 CLPB CLPP CLPX CLSTN1 CLSTN2 CLTA CLTC CMAS CMTM4 CNDP2 CNFN CNN3 CNOT7 CNTNAP1 COASY COG1 COG2 COG7 COL11A1 COL13A1 COL1A1 COL5A3 COMMD1 COMMD9 COP1 COPA COPS3 COPS4 COPS6 COPS7A COPZ1 COQ10A COQ3 COQ5 COQ7 CORIN CORO6 COX10 COX4I1 COX5B COX6A1 COX6C COX7B CPNE2 CPNE3 CPSF1 CPSF3 CPT1B CRABP2 CRAT CRB3 CREB3 CREB3L1 CREB3L2 CRELD2 CRIP1 CRIP2 CRISPLD2 CRTC2 CRY2 CRYAB CRYL1 CS CSAD CSDC2 CSE1L CSNK1D CSNK1G3 CSNK2A2 CSNK2B CST3 CTDSPL2 CTNNA1 CTSF CTSV CTTN CUEDC2 CUL1 CUL3 CUL5 CUTA CWF19L2 CX3CL1 CXCL13 CXCR3 CXCR6 CXXC1 CYB561 CYB561D2 CYB5A CYB5D2 CYB5R1 CYB5R3 CYBRD1 CYC1 CYFIP2 CYP27B1 CYP4B1 CYRIA DAPK3 DAZAP2 DCN DCTD DCTN4 DCUN1D2 DCUN1D3 DCUN1D5 DCXR DDAH2 DDB2 DDHD2 DDOST DDX27 DDX28 DDX46 DEAF1 DECR1 DEDD DEFB1 DERL1 DERL2 DET1 DGCR2 DHDDS DHDH DHRS13 DHRS4 DHRS7B DHTKD1 DHX15 DHX16 DHX29 DHX34 DHX38 DHX8 DIAPH1 DIAPH2 DIP2C DIS3 DIS3L DKC1 DKK3 DLAT DLD DLG4 DLX3 DMD DMTN DNAI7 DNAJA3 DNAJB1 DNAJB14 DNAJC12 DNAJC13 DNAJC18 DNAJC5 DNALI1 DNMBP DNMT1 DNMT3B DNTTIP1 DOCK6 DOK1 DOK4 DOLK DPYD DRAP1 DRC4 DRC9 DRG1 DSC2 DTX4 DUS1L DUSP12 DVL3 DYNC1H1 DYNC1I2 DYNC1LI2 DYNC2I2 DYNLRB1 DYRK4 E2F3 E2F5 E4F1 EAPP EARS2 EBNA1BP2 EBP EBPL ECSIT ECT2 EDF1 EEF1A1 EEF1AKMT1 EEF1D EEF1G EFHC2 EFNA4 EGF EGLN1 EGR2 EHBP1 EHD1 EHD2 EID1 EID2 EIF1B EIF3B EIF3D EIF3E EIF3H EIF3I EIF4A3 EIF4E3 EIF4EBP1 EIF4ENIF1 EIF4G3 ELAPOR1 ELAVL1 ELL2 ELL3 ELMO3 ELOA EMG1 EML4 ENO1 ENO2 ENOPH1 ENPP5 ENPP6 ENY2 EPB41L1 EPHA1 EPHA2 EPHB1 EPHB6 EPN3 EPS8 EPS8L2 ERBB3 ERCC3 ERCC6 ERGIC3 ESF1 ESM1 ESS2 ETFA ETFDH ETHE1 ETV6 ETV7 EVL EVPL EXOSC4 EXT2 EXTL3 EZH1 F11R F2RL1 F7 FAAH2 FAHD1 FAM111A FAM120AOS FAM131A FAM20B FAM234A FAM234B FAM3A FAM3C FANCC FANCE FASLG FASN FASTKD4 FAU FBL FBLN2 FBN1 FBXL12 FBXL14 FBXL15 FBXL16 FBXL20 FBXL6 FBXL7 FBXO15 FBXO16 FBXO2 FBXO27 FBXO41 FBXO42 FBXO46 FBXW5 FBXW9 FCGRT FCHO2 FCSK FDPS FDX2 FEM1B FEZ2 FGFR1 FGFRL1 FGL2 FH FHL3 FHOD1 FILIP1L FIZ1 FKBP15 FKBP1B FKBP3 FKBPL FLVCR1 FMOD FN1 FNDC4 FNTA FOXA1 FOXC1 FOXD2 FOXL1 FOXN1 FOXN4 FRS3 FRY FTSJ3 FUCA1 FUT1 FUZ FXR2 FXYD3 FXYD6 FYCO1 FZD3 G6PC3 GADD45G GADD45GIP1 GAK GALNT5 GAMT GAPVD1 GARNL3 GAS2L2 GATAD2A GBP2 GCAT GCC1 GCHFR GCN1 GDI1 GDI2 GDPD5 GEMIN4 GEMIN5 GFER GFM1 GFOD2 GGA2 GGA3 GIN1 GINS3 GINS4 GJB2 GKAP1 GLCCI1 GLG1 GLI1 GLI2 GLIS1 GLOD4 GLRX GLRX3 GLT8D2 GLYATL2 GMDS GMFG GMNN GMPR GMPR2 GNAZ GNB1 GNL2 GNPAT GOLGA1 GOLGA4 GOLGA5 GOLPH3L GORASP1 GPATCH3 GPD1L GPR137C GPR180 GPR68 GPR84 GPRC5C GPS1 GPS2 GPSM2 GPT2 GRAMD2A GRB7 GRHL2 GRHPR GRINA GRP GRPEL1 GSK3A GTF2B GTF3A GTF3C3 GTPBP8 GYS1 H1-1 H2AX H3-3B H3C1 H3C12 H3C2 HAAO HACD3 HACL1 HACL2 HADH HAGH HAPLN3 HARS1 HARS2 HASPIN HAX1 HBG1 HDAC1 HDAC4 HDAC6 HDDC3 HDGF HEATR1 HEATR6 HEBP2 HECA HEMK2 HGD HHEX HIC1 HINT1 HINT2 HIRIP3 HK2 HLA-F HLTF HMG20A HMGB1 HMGB2 HMGCL HMGN1 HMGN2 HOMER3 HOOK1 HOOK2 HOXA2 HOXA5 HOXB7 HOXC11 HOXC9 HPRT1 HPS4 HPS6 HS3ST1 HS6ST1 HSBP1 HSCB HSD17B4 HSD17B6 HSD17B8 HSD3B7 HSF1 HSP90AB1 HSPA14 HSPA5 HSPA8 HSPA9 HSPB1 HTATSF1 HTRA1 HYLS1 HYOU1 IAH1 IARS2 ICAM3 ICMT IDH1 IFIT2 IFITM1 IFRD2 IFT140 IFT22 IFT38 IGF1R IGFL2 IGSF3 IK IL2RG IL32 IL4R IL6ST IL7R IMPA2 IMPDH2 ING4 INHBA INPP1 INPP4B INSR INTS2 INTS4 INTS8 INTS9 IPO4 IQCK IRF2BP1 IRF3 IRS2 ISG20 ITCH ITGA11 ITGAE ITGB4 ITGB5 ITGBL1 ITM2C ITPA ITPK1 ITPKA JDP2 JMJD4 JOSD1 JPT1 KARS1 KATNA1 KCNE1 KCNJ10 KCNK15 KCNN4 KCTD9 KDELR2 KEAP1 KGD4 KHSRP KIAA0040 KIAA0232 KIAA2013 KIF13B KIF1C KIF22 KIF2A KIF3A KIF3C KIFC2 KIFC3 KIRREL1 KIRREL3 KLF11 KLF8 KLHDC3 KLHL12 KLHL22 KLHL24 KMT5A KPNA2 KPNA4 KPNA6 KRT17 KRT5 KRT7 KRT8 KRT81 LAIR1 LAMB2 LASP1 LAYN LCE1A LCE3A LCK LCMT1 LCMT2 LDB1 LDHA LDHB LEF1 LEMD1 LENG1 LEO1 LETMD1 LGI4 LHFPL2 LIG1 LILRA1 LILRB4 LIMA1 LIMCH1 LIME1 LIMK2 LIN37 LIN9 LIX1L LLGL2 LMCD1 LNX2 LOXL2 LPIN1 LRATD2 LRBA LRP10 LRPPRC LRRC15 LRRC42 LRRC45 LRRC46 LRRC8E LRRTM2 LSM1 LSM14A LSM2 LSM6 LTA4H LTC4S LTV1 LY86 LY9 LYRM1 LYSMD1 LZTS1 MAB21L1 MACROH2A2 MAEA MAF1 MAFG MAGEL2 MAN2A2 MANSC1 MAP1S MAP2K1 MAP2K2 MAP2K4 MAP3K11 MAP3K12 MAP3K20 MAP3K5 MAP3K6 MAP7 MARCHF3 MARCHF9 MARCKS MASTL MATN2 MB MBD6 MBTPS1 MC1R MCCC1 MCM2 MCTP2 MCTS1 MCUR1 MDC1 MDH1 MEAK7 MECR MED1 MED11 MED19 MED27 MED6 MEF2D METRN METTL1 METTL6 MFAP1 MFGE8 MGST2 MIA3 MICAL2 MICAL3 MID1IP1 MIEF1 MIF MLLT1 MLXIP MLYCD MMACHC MMP14 MMS19 MNAT1 MNT MORC2 MORC4 MORN1 MOSPD1 MOSPD3 MPDU1 MPDZ MPI MPZL3 MR1 MRAS MRC2 MRFAP1 MRM3 MRPL12 MRPL13 MRPL14 MRPL15 MRPL17 MRPL2 MRPL21 MRPL24 MRPL30 MRPL36 MRPL37 MRPL38 MRPL40 MRPL46 MRPL48 MRPL51 MRPL53 MRPL54 MRPL55 MRPL58 MRPL9 MRPS10 MRPS11 MRPS15 MRPS18A MRPS23 MRPS25 MRPS26 MRPS27 MRPS7 MRTFB MSH5 MSH6 MSRB3 MTA2 MTA3 MTBP MTCH2 MTERF3 MTFR1 MTHFD1 MTHFD2 MTHFR MTMR2 MTMR9 MTSS1 MUC1 MVP MXD3 MXRA5 MYBL2 MYCBP2 MYEF2 MYL5 MYO1C MYORG MYT1 NAA38 NAB1 NAGA NAGS NAP1L3 NASP NAV1 NAXE NCAPD2 NCAPD3 NCAPG2 NCOA7 NDC1 NDN NDUFA8 NDUFA9 NDUFAB1 NDUFB10 NDUFB5 NDUFS2 NDUFS3 NDUFS4 NDUFS7 NDUFV1 NECAP1 NECTIN4 NEDD8 NEIL2 NEK4 NENF NEU1 NFIX NFKB2 NFU1 NGDN NGFR NHERF1 NHSL3 NIP7 NIPSNAP3B NISCH NIT1 NKD2 NME4 NME6 NMNAT3 NMRAL1 NMT1 NNMT NOB1 NOD2 NOL7 NOL9 NOLC1 NOP53 NOSIP NOSTRIN NOXA1 NPC1L1 NPDC1 NPLOC4 NR1H3 NR2C2 NSDHL NSF NSMCE1 NT5DC2 NTN4 NUBP1 NUDC NUDCD1 NUDT16 NUDT22 NUDT5 NUP160 NUP205 NUP210 NUP43 NUP88 NUTF2 NXN NXT1 NXT2 OCA2 OCRL OPHN1 OPN3 OPTN OR10J5 ORAI3 ORMDL2 ORMDL3 OSBPL10 OSBPL5 OSCAR OVGP1 OVOL2 OXA1L OXCT1 OXCT2 OXR1 P3H1 P4HA2 P4HB PAAF1 PACS2 PADI2 PAF1 PAFAH1B2 PAK6 PALB2 PALM PANX2 PARN PARP16 PARP3 PBX1 PCCA PCDHB9 PCID2 PCM1 PCMT1 PDCD5 PDCL PDE4B PDE6G PDGFRB PDHA1 PDHB PDHX PDIA2 PDIA4 PDIA6 PDLIM1 PDP2 PDSS1 PDXK PDXP PEG3 PELI1 PELI2 PELP1 PERP PEX1 PEX11A PEX11B PEX11G PEX5 PFDN2 PFDN5 PFKFB4 PGM1 PGM3 PGPEP1 PGRMC2 PHB1 PHB2 PHEX PHF1 PHF20 PHGDH PHKA2 PHKG2 PHLDA1 PHLDA2 PI4KB PIAS1 PIGC PIGH PIGO PIGP PIGQ PIH1D2 PIK3AP1 PIN1 PINK1 PIP4K2C PITPNB PITX1 PKMYT1 PLA2G4A PLA2G4F PLAAT4 PLAAT5 PLAU PLCB3 PLCD1 PLCH1 PLD2 PLD4 PLEK2 PLEKHB1 PLEKHF1 PLEKHG1 PLEKHJ1 PLEKHM2 PLEKHN1 PLOD1 PLOD2 PLOD3 PLPBP PLPP4 PLPP5 PLPPR2 PMM1 PNMA1 PNMA3 PNPLA2 PNPLA4 PNPLA5 PODNL1 POGK POLD4 POLG POLM POLR1E POLR2A POLR2F POLR2G POLR2I POLR3B POLR3C POLR3D POLR3GL POLR3K POM121 POMGNT1 POP1 POP7 POPDC2 POSTN PPA1 PPARGC1B PPIC PPM1D PPOX PPP1R10 PPP1R13L PPP1R14B PPP1R14C PPP1R16A PPP1R3F PPP2R1A PPP2R5A PPP2R5B PRCC PRDM11 PRDX3 PRDX4 PRDX6 PREB PREP PREPL PRICKLE2 PRKAA1 PRKAG1 PRKCQ PRKDC PRKX PRMT1 PRNP PROCA1 PRPF3 PRPF31 PRPSAP1 PRR14 PRRG2 PRRT3 PRSS22 PRSS8 PSD4 PSENEN PSMA5 PSMA6 PSMB1 PSMB2 PSMB3 PSMB4 PSMB5 PSMB6 PSMB7 PSMC5 PSMD11 PSMD12 PSMD2 PSMD3 PSMD4 PSMD7 PSMD8 PSME2 PSME3 PSME4 PSMG3 PSTPIP2 PTCD2 PTDSS1 PTDSS2 PTGER4 PTK2 PTK7 PTPN1 PTPN14 PTPRCAP PTPRF PTRH2 PUF60 PVR PWP1 PWWP3B PXDN PYM1 QTGAL RAB10 RAB11A RAB11FIP1 RAB11FIP5 RAB17 RAB22A RAB25 RAB26 RAB34 RAB3A RAB3D RAB40C RAB5B RABAC1 RABL3 RACK1 RAD17 RAD23B RAD9A RAF1 RAI1 RAI14 RALA RALBP1 RALGPS1 RALGPS2 RANBP10 RAPGEF6 RARRES1 RARRES2 RARS2 RASAL1 RASGRF2 RASL11B RASSF1 RB1 RBCK1 RBKS RBM11 RBM17 RBM34 RBM38 RBM7 RBM8A RC3H2 RCAN1 RCAN3 RCL1 RCOR3 RDH10 REEP5 REEP6 RELA RELB REPS1 REPS2 RERE RETREG1 RETREG3 REV3L REXO4 RFX5 RGMA RGS10 RGS11 RGS17 RGS22 RHEB RHOA RHOB RHOBTB2 RHOBTB3 RHOD RHPN1 RIC8A RIMS3 RIMS4 RIN1 RING1 RIOK2 RMND5A RMND5B RNASEH1 RNF10 RNF111 RNF113A RNF122 RNF14 RNF167 RNF19B RNF217 RNF25 RNF26 RNF31 RNF4 RNF40 RNF43 ROBO4 ROGDI ROR2 RORC RPAP1 RPAP2 RPIA RPL11 RPL19 RPL21 RPL23 RPL28 RPL30 RPL32 RPL38 RPL4 RPL5 RPLP2 RPP38 RPS13 RPS14 RPS19 RPS19BP1 RPS20 RPS21 RPS25 RPS27A RPS3 RPS5 RPS6KB1 RPS7 RPUSD4 RRAGC RRAS RRBP1 RRP1B RRS1 RSF1 RSPH3 RSRC1 RTL8C RTP4 RUNDC1 S100A14 S100B SACK1H SAE1 SALL2 SALL4 SAMD12 SAMM50 SAP130 SAR1B SARAF SART1 SCAMP3 SCMH1 SCN4B SCPEP1 SDC4 SDCCAG8 SDF2 SDF2L1 SDF4 SDHB SDHD SDSL SEC11A SEC11C SEC16A SEC22A SEC22C SEC23B SEC61A1 SEH1L SELENBP1 SELENOF SELPLG SEMA4F SENP2 SEPHS1 SEPHS2 SERINC1 SERPINE2 SERPINH1 SERPINI1 SETDB1 SEZ6L SF3B3 SF3B5 SFT2D1 SGIP1 SH2B1 SH3GL1 SH3GLB1 SH3RF2 SHARPIN SHMT2 SHOC2 SHPRH SHROOM3 SIGLEC8 SIPA1L3 SIRAL1 SIRPA SIVA1 SIX4 SKAP1 SKIC8 SLAMF9 SLC10A3 SLC12A9 SLC19A1 SLC24A1 SLC24A3 SLC24A5 SLC25A1 SLC25A10 SLC25A11 SLC25A13 SLC25A16 SLC25A18 SLC25A22 SLC25A23 SLC25A35 SLC25A38 SLC25A43 SLC25A44 SLC25A45 SLC25A5 SLC29A1 SLC29A4 SLC2A12 SLC2A4RG SLC2A8 SLC30A6 SLC31A1 SLC35B1 SLC35B2 SLC35C1 SLC35D1 SLC35D2 SLC35E4 SLC36A4 SLC38A2 SLC39A11 SLC39A13 SLC39A6 SLC39A9 SLC40A1 SLC41A3 SLC43A1 SLC45A3 SLC45A4 SLC4A11 SLC4A1AP SLC4A2 SLC61A1 SLC6A16 SLC6A17 SLC6A2 SLC7A1 SLC7A6 SLC8B1 SLC9A7 SLIT2 SMARCD2 SMARCD3 SMARCE1 SMC1A SMC5 SMG5 SMO SMPD2 SNAI2 SNAP25 SNAPC2 SNCG SNN SNRPD2 SNX2 SNX3 SORT1 SOS1 SOX10 SOX13 SP1 SPAG7 SPAG9 SPATA2 SPATA6 SPCS1 SPDEF SPECC1L SPEF1 SPG11 SPIB SPIDR SPINT1 SPINT2 SPNS1 SPON1 SPR SPRR2F SPRY2 SPRYD3 SPTLC2 SPTY2D1 SQLE SRBD1 SRCAP SRD5A1 SRGN SRP54 SRP68 SRPK1 SRPX2 SSBP1 SSR2 ST14 ST3GAL4 ST3GAL6 STAR STARD3 STARD8 STAT4 STIL STK38L STK39 STMN3 STOML2 STRAP STX11 STX12 STX17 STX3 STX4 STXBP2 STYXL1 SUCLA2 SUFU SUMF1 SUOX SUPT5H SURF2 SYTL1 SYTL3 TACC3 TAF12 TAF1L TAF4B TAF5 TAF9 TAGLN TALDO1 TARBP1 TARDBP TARS2 TARS3 TBC1D12 TBC1D19 TBC1D31 TBC1D7 TBCB TBCE TC2N TCTN1 TDRD7 TEAD3 TEK TERF2IP TES TESK1 TEX2 TEX264 TFAP2A TFB2M TFDP1 TFE3 TFF3 TGDS TGFA TGFBR3 THAP1 THAP11 THAP12 THAP3 THSD4 THTPA THY1 THYN1 TIMCC TIMM17B TINF2 TIPIN TJAP1 TJP2 TKT TLCD3A TLE1 TLE2 TLN1 TLNRD1 TLR9 TM7SF2 TM9SF1 TM9SF2 TMCC2 TMCO4 TMED3 TMED5 TMED7 TMEM102 TMEM11 TMEM115 TMEM121 TMEM123 TMEM125 TMEM130 TMEM134 TMEM135 TMEM138 TMEM140 TMEM145 TMEM14B TMEM161B TMEM177 TMEM181 TMEM182 TMEM184A TMEM186 TMEM35A TMEM39B TMEM41A TMEM42 TMEM51 TMEM59 TMEM61 TMEM63B TMEM65 TMEM81 TMEM87B TMSB10 TMT1A TMUB1 TNFRSF12A TNFRSF14 TNFRSF9 TNFSF10 TNFSF12 TNIP1 TNNI2 TNPO2 TOE1 TOLLIP TOP1MT TOR1A TOR1AIP1 TOR2A TOX4 TPD52 TPD52L2 TPMT TPST2 TRAF2 TRAF3IP3 TRAIP TRAPPC2L TRAPPC5 TREM2 TRIM11 TRIM28 TRIM36 TRIM46 TRIM59 TRIM8 TRIO TRIT1 TRMT5 TROAP TRPS1 TRRAP TRUB1 TRUB2 TSC22D1 TSC22D3 TSEN34 TSEN54 TSHZ3 TSLIG3C TSLP TSN TSNAXIP1 TSPAN3 TSPO TSPYL1 TSR1 TST TTBK2 TTC16 TTLL4 TTLL5 TTYH3 TUBA1B TUBA4A TUBB TUBB3 TUBD1 TUBG1 TUBGCP3 TULP4 TUSC2 TXNDC5 TXNL4B TYRO3 UAP1 UBA52 UBB UBE2B UBE2Q1 UBE2S UBE4A UBE4B UBR5 UBTD1 UCHL1 UCHL5 UCK1 UCK2 UCKL1 UFC1 UGCG UNC5B UQCRC2 UQCRFS1 UQCRQ URM1 USP10 USP11 USP13 USP19 USP30 USP47 UTP11 UTP18 UTP4 UTP6 VAMP2 VAMP8 VAT1 VCAN VCF1 VCPIP1 VDAC3 VEGFA VGLL1 VKORC1L1 VPS25 VPS26C VPS28 VPS29 VPS33A VPS37B VPS39 VPS45 VPS4A VPS72 VSTM2L VTCN1 WBP2 WDR13 WDR19 WDR48 WDR5 WDR54 WDR55 WDR59 WDR6 WDR77 WDR91 WEE1 WFS1 WIPF2 WIPI2 WNT3 WRN WWTR1 XPA XPO5 XPO6 XPO7 XPOT XRCC5 YAP1 YBX1 YBX2 YBX3 YEATS2 YES1 YIF1B YIPF2 YRDC YWHAB YWHAQ ZBED3 ZBED4 ZBTB17 ZBTB20 ZBTB24 ZBTB34 ZBTB4 ZBTB45 ZBTB48 ZBTB5 ZC3H10 ZC3H3 ZC3H7B ZC3HC1 ZDHHC20 ZDHHC5 ZFHX2 ZFHX3 ZFP36L1 ZFYVE21 ZIK1 ZIM2 ZKSCAN2 ZMAT1 ZNF106 ZNF12 ZNF135 ZNF155 ZNF165 ZNF18 ZNF212 ZNF213 ZNF219 ZNF239 ZNF250 ZNF251 ZNF253 ZNF256 ZNF263 ZNF267 ZNF281 ZNF283 ZNF286A ZNF324 ZNF329 ZNF34 ZNF343 ZNF347 ZNF415 ZNF417 ZNF438 ZNF446 ZNF471 ZNF484 ZNF485 ZNF496 ZNF511 ZNF516 ZNF524 ZNF530 ZNF562 ZNF565 ZNF574 ZNF576 ZNF581 ZNF584 ZNF592 ZNF623 ZNF653 ZNF664 ZNF672 ZNF683 ZNF7 ZNF703 ZNF709 ZNF710 ZNF746 ZNF761 ZNF766 ZNF777 ZNF782 ZNF8 ZNHIT1 ZNHIT2 ZNRF1 ZPR1 ZRSR2 ZSCAN18 ZSWIM1 ZSWIM5 ZW10
Column: pcbi.1004888.s009.csv--BRC

Paper: PMC4856318 (part 2 of 2)
